Source: Rummagene, which extracts columns of genes from supplementary tables. Genes are given as human symbols even where the study used another organism, and not in the table's order.

Genes (8): CCL2, COL4A4, FCGR2A, IL27RA, IL4R, SLC11A1, SMAD7, TGFBR2
Column: v1.xml-Table_1-Gene

Paper: PMC5298939
